Paper: PMC7909952
Source: Rummagene, which extracts columns of genes from supplementary tables. Genes are given as human symbols even where the study used another organism, and not in the table's order.

Column: elife-63003-supp4.xlsx-b_drugTargets-Approved_symbol
Caption: in each cell type exposed to IH significantly overlapped with these pulmonary disease-associated genes (**Supplementary file 4a**)  This file contains tables a–d (referenced in Materials and methods).(a) The pulmonary disease-associated genes from top 200 up- or downregulated genes in each detected lung cell type exposed to IH. (b) The drug table linking drugs mainly indicated to treat pulmonary diseases and top 200 up- or downregulated genes in each cell type exposed to IH. (c) Gene set enrichment analysis of expressed genes in myofibroblasts in mice lung exposed to IH compared to controls. (d) Ranking of predicted transcription factors in myofibroblasts using SINCERA
Genes (23): ADRB2 ALOX5 ATP1A1 CHRM2 CYSLTR1 EDNRB FCER1A FGFR1 FGFR2 FGFR3 FLT1 FLT3 HDAC2 LCK NR3C1 PDE3A PDE4B PDE7B PLAT PTGIS SRC TNF TTLL3
